Source: Rummagene, which extracts columns of genes from supplementary tables. Genes are given as human symbols even where the study used another organism, and not in the table's order.

Genes (9): TYMP MX1 CALML5 RER1 PTPN1 MPDU1 MYO1F PARP9 HSPB1
Column: ijms-21-08012.nxml--Gene_Code
Caption: proteins are shown in Table 1. The 10 strongest downregulated proteins are shown in **Table 2**  Strongest downregulated proteins in HIV-infected cellsMX1HSPB1IGHG1PARP9MYO1FCALML5RER1MPDU1TYMPPTPN1

Paper: PMC7672607
